Paper: PMC5014618
Gene lists read by software from the paper's tables and supplementary files (Rummagene). Names were converted to human gene symbols, whatever the organism studied; row order is not kept.

Column: v1.xml-Table_1-Gene
Genes (6): CXCL8 IL10 TNF IL4 IL6 IL13
